Paper: PMC9458902
Source: Rummagene, which extracts columns of genes from supplementary tables. Genes are given as human symbols even where the study used another organism, and not in the table's order.

Column: DataSheet_1.docx-1-Genes
Caption: as the related clinical phenotypes, was downloaded from cBioPortal (cBioPortal, RRID : SCR_014555) ( **Table S1**)  Click here for additional data file
Genes (25): ACADM ACAT1 ALDOB ATAD3A CD46 CFH CFI CHEK2 COL4A1 ETHE1 FLI1 GTPBP3 HBB HPDL IRAK1 KCNN4 MYC PC PCK1 PNPT1 PUS1 SLC25A4 SLC25A42 SLC3A1 SPP1
